Source: Rummagene, which extracts columns of genes from supplementary tables. Genes are given as human symbols even where the study used another organism, and not in the table's order.

Genes (912): SPMIP6, PRSS12, ENTREP1, HIVEP3, ECT2L, RUNX2, PKIG, RPS6, ITGB5, MROH9, IDO1, GSTA3, RIPOR2, SLC7A6OS, IQSEC1, RPA3, TNFSF10, MYO6, SYNJ2, GIT2, SSBP3, COL1A2, SH3RF3, MFAP4, MS4A12, TCHP, LTA4H, PDZRN3, RORA, COL7A1, SAT1, GHITM, GLIS3, S100A11, ASB3, CROCC, MAML3, RACGAP1, OMG, CNTN1, ACSM3, PSAP, UBASH3B, AUTS2, SLCO3A1, ERBB4, ARSB, CFAP43, SVIL, KIAA1217, COL18A1, PALM2AKAP2, C10orf67, MYO5B, MTCL1, SYDE2, PFKFB3, NOX4, ST6GALNAC3, DTNA, SLC35G1, PAG1, CHST11, PITPNC1, FOXP1, CREB5, GRK5, FMNL2, EPB41L2, SPC25, TFEC, ABTB2, KNL1, C8orf34, CD9, KCNMA1, ZRANB3, XYLT1, GRID1, MTFR1, GPR137C, USP53, GPRC5A, DENND4C, PLCB4, CD44, PDE4B, PCBP3, APOLD1, PLCL1, DOCK4, DLG2, DAB1, KIFC3, SAMD4A, FHL2, C21orf58, FMN1, CYP27A1, UNC79, RAB20, FAAH2, LDAH, VIPR2, XRCC4, FAT1, SMAD9, CDHR3, RDX, RUBCNL, CD47, PLPP1, CCNO, GJA1, RORB, NR1H2, NIBAN2, GULP1, FLRT2, PLD1, SLC2A1, SPON2, HOXA10, NALF1, RPLP0, SLC39A8, RND3, ATP6V0A1, AGBL4, GREM2, KCNC3, ATAD2, APBB2, POC5, HIF1A, COL4A2, SYT17, RNF19B, FRMD4B, B2M, CEMIP, RNF152, MAML2, FANCA, KIF21A, PAEP, GLIPR1L1, SLC15A1, COL21A1, HLA-A, RNLS, DCBLD2, COL28A1, OSBPL8, JAK1, ELP3, ITGB8, BMAL2, PRDM5, ZHX3, APBB1IP, HDAC9, MTMR8, TSPAN8, DOCK5, RAPGEF4, CAMK1D, LRRTM4, CD24, CCDC13, MGLL, ATP11A, TESK2, CCND2, CAPS, THRB, CTSB, ERGIC1, CSMD1, MS4A13, MYH9, KIF18A, HS6ST3, PSD3, DAPK2, MYOCOS, NEK5, TIAM1, BTG3, CMTM7, DZIP3, SERPINB9, NPL, GRB10, SLC41A2, PTCH1, PAPOLA, WWOX, TUBA1C, APCDD1, GLRA2, SLC1A1, PERP, PALLD, LGR5, PTPRJ, TACC3, B4GALNT3, MDM2, CUX2, SEMA5A, MARK1, CRYBG1, SULF1, ARHGAP11B, SGIP1, PDE5A, H3-3A, E2F7, FAM177A1, UBE3D, RIMS2, DZIP1L, RP1, ERG, TOP2A, MYO1B, GPD2, PDE3A, BTBD3, ITGA1, CLDN5, TBC1D2, UACA, PLCB1, NLGN1, SNTN, CCNL1, FCHO2, FLNB, CGNL1, CFI, RIMS1, KCTD8, RASAL2, NDC80, TCIRG1, PDGFC, LAMC2, ICA1L, ARL15, NR6A1, CYREN, NRXN3, ATP2C2, OPRM1, IGF2BP2, FNDC1, ARHGAP31, SGCE, MTUS2, SECISBP2L, TNS3, CDH11, COL3A1, EIF2S2, VASH1, CATSPERB, HEATR5A, DLGAP4, LDLRAD1, RPL32, P2RX7, ELAPOR1, P2RY14, HMOX1, TMSB4X, GBE1, NRG4, FOXN4, KCNMB2, EFNA5, NCOA7, TYR, ARHGAP26, SCFD2, FSIP2, MS4A6E, PER3, RPL28, DCN, MUC16, PKHD1L1, KIF14, GJC1, FRAS1, LAMB3, COBLL1, RPS18, TTC7A, RIMKLB, PRIM2, ITPR2, NAMPT, ATP13A3, SLPI, NPC1, MICAL2, XKR4, COL23A1, KLHL32, FTL, PAH, FHOD3, ALOX5AP, IL7R, ARHGEF3, PCLAF, STIL, MAP3K4, CEP78, RAB31, PZP, DGKH, TIMP1, MMP3, LGALS1, TC2N, HMCN1, NR2F2, CD55, CDYL2, SNX29, KLHL6, TACR1, TEKT3, ADH6, MYO3A, NFKBIZ, LRRC74B, LIPA, ATP9A, LAMC1, ASAP1, APBA2, PGK1, KIF26B, RANBP17, DDX60L, ANKFN1, TNFAIP2, KIF15, DACH1, CKAP5, SLC11A1, ADAMTS19, DPYD, LRRFIP1, FOXN3, C1R, CCSER1, NAV2, FGFR2, STK17B, KIF4A, BACH2, TMEM101, DOCK10, CLDN18, LIMS1, ITGA6, CDH13, REDIC1, TBCK, TTLL10, APOE, MELK, SPARC, VPS13D, NAV3, GDF7, PRUNE2, LEF1, ASAP2, JARID2, SIRAL2, MS4A4E, TAFA2, EPB41L3, SDK1, CTNNA2, TSPAN18, RPL17, AHI1, KCND2, MALT1, COA1, COL6A3, SPP1, ATXN1, IER3, EYS, HIBCH, LUM, PDE3B, PDXDC1, EXT1, SMC5, EHF, BACH1, BCL11B, SOAT1, GDA, DEPTOR, SRGN, NRCAM, SFRP1, SPOCK1, SYT1, GRAMD1C, SLC22A23, FLACC1, IGF1, MS4A5, FAM227B, MYLK, PRKG1, STXBP6, SLC16A10, ANXA2, MED12L, VPS13B, FRMD4A, CLIP2, TMTC1, MYO1E, ITGA2, PTPRM, INHBA, BRIP1, DEFB1, LSAMP, RARRES2, ERN1, KCNIP4, TPT1, BCL2L14, CST3, VCAN, BMERB1, SCMH1, LRPAP1, ESRRG, ATXN10, EGFLAM, MITF, TRPC4, MGAT4C, MS4A8, RCAN2, NCAPG, ECM2, PIK3R1, SFRP4, SLC4A7, UNC5C, KCNQ3, COLEC12, EPS8, RIIAD1, SRGAP3, MYBL1, CYBA, KCNN3, HIVEP1, KIF18B, MAP2K6, CFAP157, PPP2R2C, C6orf141, DIO2, KLF6, SESTD1, ISM1, LPAR6, SMOC2, MGAT1, TMEM190, TNC, LRRC36, SLC7A2, SPATA6L, PPFIBP1, PTEN, PID1, ITGB6, THSD4, ALCAM, AIMP1, C3, DMD, CENPK, MYL9, NUSAP1, ROBO2, WFDC2, ITGB1, COL1A1, RPS6KA2, IL1R1, IL6ST, ETS1, WDR41, GABRP, CXCL14, LMBR1, CFAP58, ERI2, ANKDD1B, ESR1, SDK2, HCK, VMAC, RPS3A, LIMCH1, CBR4, IGF1R, AKAP6, RAB11A, EPCAM, CLIP4, DHRS3, BCAS3, ADGRE5, STX7, ZBBX, THY1, CDC25C, SNX9, LAMA2, ANKRD28, EXOC6, ZFP36L2, SIPA1L1, SLC38A6, TOGARAM2, RPS9, RAB2A, CSTB, ENPP3, SMC4, EBF1, MGAT5, NFAT5, PDGFRA, TSPAN5, FGF13, TXNIP, GAS2L3, EZR, FREM1, KIF13B, PLXNA2, MB21D2, ZNF704, PDLIM5, THSD7A, ENPP2, FNDC3B, RPS3, COL24A1, SLC47A2, ECE1, FAM13A, PDS5B, INTS12, ENG, PCDH7, SCLT1, SOD2, LMNTD1, TSHZ2, STX18, SQSTM1, CCBE1, RALGPS2, ACSL4, CTSL, TBC1D17, CLDN10, SIGLEC1, CERT1, NPAS3, SVEP1, ADGRL2, C6, GPX3, RPL13, HIPK2, CD163, GUCY1A2, VMP1, TMC5, SLC25A37, KIF2C, ITGA9, GTSE1, MAGI2, ERO1A, SOX4, CCDC60, KANSL1L, EMC3, PRLR, ANPEP, BUB1, HPSE2, MOXD1, COL5A3, KIF11, GPNMB, DLGAP1, USP13, CIMIP2B, BHLHE40, SLC23A1, FN1, F3, ACOXL, PDE10A, FILIP1L, CADM1, CD81, ADGRE2, SYNE1, IGFBP5, FAM216B, MCC, TPX2, APOBEC4, KMO, DTHD1, IL7, SPON1, PGRMC1, SLC12A2, GNA12, MACC1, MYOF, PAM, MEIS1, HEXA, ABCG1, JAKMIP2, DIAPH3, GSE1, NEDD9, APLP2, PHC2, RYR2, GPX8, CCL5, HRH1, DDX5, CDC20B, STOX1, DENND4A, KCTD1, EEF1A1, PLAUR, PAX8, ARHGAP42, RPL7A, SLIT3, TXN, MFSD2A, FMO5, PIK3R3, CNTN4, ACSM1, STC1, ITM2B, KCNIP1, RBP2, FAM3C, HELLS, RUNX3, IGFBP7, IRAK2, ASPN, RBPJ, ENO4, SHOC1, OMD, ASPM, PLK4, ANO4, CBLB, PCED1B, PRR16, OGN, C12orf75, CD63, ARHGAP24, MMP10, SOX5, NFIA, MMP7, ZSWIM6, TRPC6, TTN, LIPI, NAIP, MGP, TJP1, OSR2, CCDC17, ARID5B, SEMA3E, MECOM, CNTN3, CCDC187, SYNE2, MAP2K1, CRLF3, SHROOM3, HMMR, MDK, MAPK8, SYNPR, IGFBP2, RBM47, KIAA2012, CEP70, LAMC3, PDE4D, IL1RAP, POLE2, COL10A1, HIP1, ATAD5, CENPP, COL4A1, ANKUB1, THUMPD1, LCN2, SLC38A2, CNNM2, RAPGEF2, MTHFD1L, PIK3C2G, AGR2, KRT7, IRAG2, PLCE1, MYO1D, ARID1B, PMEPA1, ATP6V1A, MGST1, ST18, HNMT, HNRNPU, CP, RGS7, PIP5K1B, RHEX, ITGB3BP, BMPR1B, RHPN2, ADAMTS9, SNCAIP, REV3L, MORC4, MYOC, F13A1, ADAMTS12, NUMB, SSBP4, MAP3K5, DDX52, ID1, RPS4X, GLS, CDK14, TMSB10, CAV3, TMLHE, STOML3, ITGAV, FGF9, CDK1, ZDHHC14, SLC44A1, LOXL2, EDIL3, PRICKLE1, CATSPERD, ITGAX, ABTB3, RBMS3, POLQ, RNF149, SPTLC3, INPP4B, MS4A4A, HSPA5, DLEU7, SLC43A2, CENPE, CALD1, ADGRB3, PDZD2, GRIK1, DPP6, UBE2D2, HSP90AA1, MMP11, RCC2, SLC12A8, FTH1, MET, XRCC2, PIK3R5, PTPRE, SKIL, UGCG, DSE, ZNF83, ITGA3, SNTB1, ANAPC4, RTKN2, CALN1, LRRC63, GREB1, COL14A1, CA8, TTC21B, ADH1A, DSCAM, CIT, AGAP1, PHYHIPL, LRRC41, CLDN4, TMX4, CPM, NWD1, PTMA, TMPO, EZH2, DNAH2, FRMPD2, TAOK3, ADAM12, PLXNC1, CIBAR2, DEPDC1B, HSP90B1, ANLN, CEP152, RGS6, CLSPN, TNFRSF11B, CFAP96, GRM7, PFKFB4, RPL6, GPC6, TLN2, CCDC6, CPEB4, PRXL2A, CD59, SUSD6, CGGBP1, PCSK5, SLC15A4, BICC1, INSYN2A, KANK1, RPL11, LRMDA, PAPSS1, CCDC171, RAB1A, PLAT, ME1, LEKR1, RUNX1, SLC60A2, IVNS1ABP, ACADVL, TNIP1, SYT14, SAMD3, CACNA1D, LHFPL6, SMOC1, NABP1, ASIC2, KYNU, COL12A1, RPL10, SHISA6, STARD13, PTPN12, RAB37, CLEC5A, FRY, SLC8A1
Column: 41591_2025_3592_MOESM3_ESM.xlsx-Table_2a_DE_Ctrl-vs-PCOS-gene

Genes (490): TPM4, PTCH1, MCC, IGFBP7, MALT1, EPS8, NFKBIZ, SLC44A1, MTUS2, SOX4, CAV3, WWTR1, CD63, GLIS3, NIPBL, CHST15, UBE2D2, NABP1, PPM1H, CRYBG1, HNMT, WDR7, SGIP1, MGST1, NFKB1, RPS9, PTPRJ, REDIC1, PDIA3, COL3A1, PIK3R5, PITPNC1, COA1, C12orf75, PALM2AKAP2, INSYN2A, GK, CXCL14, HDAC9, TC2N, TGM2, SLC15A4, CD44, ITGA5, PHYHIPL, IVNS1ABP, GCC2, CNOT4, PLCB1, TNFAIP2, EMP3, CRLF3, AKT3, INHBA, AHNAK, KRT7, ITGAX, ERI2, DENND4A, CREB5, PCF11, SLC41A2, PAEP, SPTLC3, SMYD3, DHRS3, TSHZ2, GZMA, MMP3, RALGPS2, SESTD1, ERGIC1, PFKFB4, BCL2L11, SLC12A8, KANSL1L, MBD5, VMP1, MPPED2, IDO1, IER3, ETNK1, UPP1, ABCC3, CD14, FLNA, VCAN, SRGN, NAMPT, AOAH, HS6ST3, RALA, SLC25A37, PCED1B, ITIH5, CATSPERB, ARHGAP29, COL4A1, SRGAP1, CBLB, BMPR1B, DOCK4, ECM2, S100A11, RNF19B, SECISBP2L, TACSTD2, SNX29, SLC11A1, APLP2, RBM47, PAX8, FKBP5, IPO7, IRAG2, ITGA2, KIAA1217, GDA, HIF1A, CCSER1, CDK14, IRAK2, LAMA3, CTSB, VEGFA, ARHGAP26, EFNA5, LUM, DSN1, PDE5A, PLXDC2, ARHGAP31, LGALS3, PTEN, FAM3C, SYT1, TMEM101, ARHGAP24, TJP1, FAAH2, DAPK1, PIGR, ZDHHC14, OSBPL8, LAMB3, RPL29, CP, FGR, DTHD1, SKIL, ECE1, SAMD4A, MYO1E, CLDN4, PLAUR, RHEX, ELL2, ASAP1, INTS6, RPL3, RPS6, RFX3, PMEPA1, RPL11, RAPGEF1, SLIRP, IGF2BP2, ANXA2, IL7R, RAB10, RASA3, FGF13, MAML3, SKI, IGF2R, ZSWIM6, TBCK, CPVL, GPCPD1, CENPP, GLS, MGAM, KLF6, IL7, CTDSPL, NRXN3, CDH6, TRPC6, TXK, KCNMA1, KMO, PRKCA, PKD2L2, ITGB8, TCIM, SEMA5A, MOB3B, CASP8AP2, EPB41L2, WNT5A, B2M, RPL28, CCL5, BCL2L14, MITF, SUSD6, KIF26B, ATP8B1, NIBAN2, MAP3K5, PATJ, GRAMD1C, ITGAV, ACTN1, MMP7, GREM2, DPYD, RPL26, MAGI1, RUNX3, NEDD9, DLEU7, GPRC5A, MSN, CLDN5, ESR1, NFAT5, SSBP3, C6orf141, RPLP0, ERG, TRIO, SLC15A1, COL1A2, DENND5A, SPOCK1, DST, SHOC1, ACOXL, MYOF, PITPNM2, ITGB6, RBBP8, SKAP2, CGNL1, ENG, STARD13, OPRM1, ADAMTS9, GAS7, LOXL2, ANKH, BACH1, GABRP, SPP1, HLA-B, SRGAP3, SLCO3A1, THSD7A, NCALD, TMLHE, RPL7A, SFRP4, FOXP1, RIMKLB, PDIA6, CCDC200, DENND2B, COL1A1, SLIT3, TCHP, PTCH2, AFF3, PRR16, PDE10A, TSBP1, NAV1, KYNU, GNA12, ZPBP, RTKN2, ARSB, SLC1A1, ESYT2, CTSL, NOSTRIN, LIMK2, RGS6, SCCPDH, FNDC3B, KTN1, PERP, PIK3R3, FOXO1, SMAD3, SIPA1L1, COL7A1, ATP2C2, LAMC2, CAMK1D, STX18, AIMP1, PTMA, RNF24, OTULINL, JARID2, TTN, TXNIP, NPAS3, ETS2, TPM1, ABCA1, SOD2, STC1, UGCG, PFKFB3, SESN3, MDM2, CLDN10, FHAD1, ATP13A3, IL1RAP, DLGAP1, GCLC, CEMIP, STYK1, NUMB, MMP10, MID1, BICC1, CD24, ITGA3, UQCRH, WSB1, TRERF1, ICAM1, SLC43A2, HLA-DRA, FLNB, VPS41, FMN2, TNFRSF1B, GPD2, RPS27A, COL5A3, SGCD, SLC4A7, SYNE2, TMC5, PTPRK, ZEB2, PTPRM, RHOH, LAMA2, RXFP1, RASAL2, ACSL4, PDGFRB, CD55, TACR1, IL6ST, GNLY, HMGB1, ROBO2, SPATA6L, SAT1, TYMP, CD81, ATP9B, ADH4, FILIP1L, CLU, CPM, INSYN2B, HCK, PSD3, CD58, TRMT9B, ATP6V1A, ITGB5, MAP2K6, KIFC3, COL12A1, RPL15, TIMP3, SEMA3E, DEFB1, ZBTB20, RAPGEF5, THUMPD1, ADAMTS6, VIM, RPL18, MACROD1, SLC16A10, RHPN2, SLPI, RPS2, CNTN5, HIBCH, HIVEP1, SHISA6, PTPRE, RPS3, TNFAIP3, MUC16, MECOM, CTNNA2, TIMP1, WARS1, COL6A3, ERN1, MDK, PGR, CARMIL1, KCTD1, CTSD, ANKUB1, COL24A1, KCNIP4, BHLHE40, MYO1D, B4GALNT3, CDYL2, AGR3, N4BP1, ANPEP, FTH1, HRH1, SGCE, ADGRE2, MAMDC2, SERPINA1, PALLD, MEF2A, BACH2, COTL1, CLDN3, F8, SVIL, DDX52, RUNX1, RPL8, FLRT1, SMAD9, NTN4, COL5A2, NACA, PRUNE2, HMGN2, DYNLRB2, RPL10A, PKHD1L1, VASP, RPL17, RPL6, ACSL1, CHST11, UBASH3B, MS4A4A, UNC5C, ST3GAL1, SLC2A3, STXBP6, AFAP1L2, SNX9, ACTB, EPB41L3, TNIP1, JAZF1, INPP4B, RPS24, ADGRL2, NAV3, THSD4, HLA-A, MTFR1, GPX3, WDFY2, ELAPOR1, SLC60A2, WFDC2, ITGA1, SPON1, RAB2A, RPS4X, SERPINB9, FAP, RPL13, EYA2
Column: 41591_2025_3592_MOESM3_ESM.xlsx-Table_2b_DE_PCOS-vs-Metformin-gene

Genes (834): ARHGAP21, SLC12A8, FAM110C, PLCL1, SLC39A14, CRYBG3, RHEX, APCDD1, DDX5, JAZF1, PARM1, ATP2C2, RPS9, ELAPOR1, GNLY, ASAP1, NLGN4X, CX3CR1, CLMP, CCDC198, ADTRP, SYNJ2, MMP2, ADAP2, ITGA6, SOX5, HNMT, ABCC9, PRR16, PRDM6, MMP3, FBXL2, XYLT1, DNAAF1, MB21D2, DST, MCU, RBMS3, MELK, SIPA1L1, SERPINA1, SLF2, TACC3, SRGAP1, HSPA5, GPR132, CBLB, SLC16A10, COL12A1, IPCEF1, TSC22D2, TIMP1, CR1L, CNTN5, ADAMTS9, PLAUR, PRXL2A, FAM20A, MS4A8, APOLD1, CHSY3, SOS2, ADH6, PARD3, PAPSS1, PFKFB4, SCGB2A1, CDK6, GTSE1, PLPP3, PTGDS, SDK2, RPL3, RPL28, SEMA3A, GLIS3, SGIP1, RNF213, PPFIA2, PKHD1L1, RDX, EPHB2, ENG, PLAGL1, ADAM12, KIF14, DIP2C, NAMPT, NRXN3, RPS12, ETV6, CDC14A, POLH, CERT1, MCC, RPL32, DNAJC15, ANKRD18A, SSH2, PEAK1, CENPE, DTNA, PDE4D, LGR5, MOXD1, KIF18B, HDAC9, ABTB3, RALA, ID2, ANKRD35, SLC22A23, OVOL2, RPLP0, KCNMA1, MAP2K6, NOX4, NCEH1, PCED1B, PDZD2, CCDC200, PTGS1, SLPI, PTPRE, PTPN12, LGR4, ARHGEF38, ATP6V0A1, SLC35F3, RND3, RORB, SLC15A1, FPR1, LTBP2, LDAH, CALD1, TCF4, TRERF1, KIF26B, CIT, TFCP2L1, RALGPS2, LLGL2, ENPP3, SLC6A6, RPL18, A2M, CUX2, TMEM120B, KCND2, FNDC3B, RIMS1, CPM, GARNL3, ANAPC4, ENOX1, SLC25A36, EVA1C, SOX4, FAP, GNB1, IDO1, HSPG2, MMP14, SLC44A3, INHBA, RPS16, RPL10A, F2R, MLPH, ADGRA3, HSP90AA1, PLAT, DEPTOR, GLS, SLC2A3, PHC2, NOSTRIN, SIRAL2, PAX8, LDLRAD1, MS4A6A, KIF21A, NAV3, PRKN, BGN, ACTB, ITGA5, CLEC5A, BACH2, SLIT3, SLC38A6, TSHZ2, HIF1A, TLE1, ACSL4, MYOCOS, SLIT2, IGF2BP2, SDK1, GADD45A, RUNX1, KCNMB1, OSBPL8, AFF2, ZNF589, TMEM132B, MYO1F, TACSTD2, PCNX2, CAPZB, FGF13, SNX30, ZNF611, REV3L, PDE4B, NTN1, ANPEP, CD74, COL23A1, ITGB1, KLHL29, SRGAP3, IL7, TGM2, DTHD1, RAI14, CABYR, FOXO1, KLF6, USP31, CCSER1, CD59, ELP3, PKIG, WDR86, RGS22, PRRC2C, C6, PRKX, TPT1, UQCRH, ANO4, MSR1, FOXO3, PPM1H, PDCD4, PFDN5, ZDHHC14, RXFP1, LMBR1, TSPAN8, VCL, DIO2, ACTG1, FNDC3A, SRGN, SLC23A1, SLC60A2, CDYL2, SON, FREM1, EXT1, RPL13, AADACL2, C6orf141, ABTB2, ELF2, MMP7, MGP, DNAJB13, CD55, SLC16A4, DLEU7, PLXDC2, THSD4, CAMK1D, KCNIP1, RP1, IGFBP4, KRT7, C2orf81, BLNK, HMGCR, MET, COL4A1, AOX1, RESF1, MOB3B, GALNT7, LAMC2, NEDD9, AGAP1, RASSF8, CATSPERB, KIFC1, HS6ST3, RIMS2, CNDP2, FAM149A, FGF9, RUNX2, TMEM132C, TMEM260, HSPB1, IGSF11, PRICKLE2, MYO5B, NABP1, WFDC2, TLN2, SLC26A2, SIK3, DLGAP1, FTH1, PTPRM, FRMD4A, DENND5A, TANC2, SPC25, DCBLD2, SLC3A1, ST3GAL1, ITGA1, ITGA3, SGCD, SVIL, LIPA, RAB31, SLC25A37, FGL1, GPC6, MTSS1, TRIO, MAPK8, MYOC, CXCL14, MCL1, UBE2H, IGFBP5, IRAK2, EPB41L2, LRRK1, MCCC2, LITAF, PLD1, RAPH1, ORAI2, RPS5, TTC7A, NHS, IGF1, RPL5, STAG3, MTCL1, ELK3, ETS1, FOXN3, IL20RA, PDGFC, ANKRD36C, MDFIC2, ZNF521, RPL8, SCIN, PAX2, TMTC1, ANKRD55, C21orf58, RPS15, TMEM196, PIK3R5, CCDC187, GDF7, ARID5B, RHOBTB3, TPX2, RPL10, CDK1, SPON2, ST6GALNAC3, HTRA1, ERRFI1, SAMD4A, CCDC122, STC1, PTN, BMERB1, RPL23, ANKFN1, MAML3, KMO, AUTS2, DPP4, QSOX1, TCIRG1, S100A11, TOP2A, RPS26, CCBE1, RIPOR3, TSPAN14, TMSB10, FHL2, VEGFA, MOGAT1, RAPGEF5, NRP2, LRPAP1, FILIP1, STXBP6, LCN2, MME, TIMP2, DAPK1, SCN1A, CD44, PHYHIPL, BICC1, CTSB, NR1H2, VCAN, EZR, GRAMD1C, GDE1, GPX3, NIBAN2, PDE7B, DAB1, KCNIP4, MROH9, TMSB4X, LAMB1, ADAMTS2, THEM4, UST, GLI2, PALD1, RPL29, TCIM, IGF1R, RPS18, COL21A1, SH3BP5, CAMK2D, CD81, LUM, LMO4, IDO2, ATP8B1, TNFRSF11B, FLNA, LAMC1, GNA12, MTF1, ITGAV, LRFN5, ANXA3, CNTN1, BDH1, ARHGAP10, RPS27A, AEBP1, LAMA1, HOMER2, OGFRL1, PLEKHA5, TXNIP, N4BP1, PTTG1IP, LDLRAD4, RPS4X, PLB1, EZH2, SLC39A8, CALCRL, PCDH7, SERINC5, ERN1, DCBLD1, MYO1D, BIRC3, LGALS1, SULF1, KCNG3, RPL12, CYRIA, CLIP2, CDK14, SYNPO2, TNFAIP2, PHF8, SREBF2, MEF2A, RPL18A, MUC16, ANXA2, SEMA5A, DISC1, JARID2, NECTIN2, MMP10, SHISA6, BCAS1, PLCXD3, MS4A4E, ATRNL1, CLEC19A, PIK3R1, FGR, EGFR, PSAP, NACA, ST3GAL6, IL1R1, KALRN, PITPNC1, ZHX3, TNS3, NR2F1, RBMS1, FPR3, SLC1A1, MEIS2, ZNF704, COL7A1, SLC5A3, KIFC3, CAPN2, PLEKHH2, VMAC, SNX29, CEMIP, SARAF, NUSAP1, ADAM28, RNF150, INPP4B, RPS11, HSP90B1, RPS2, GALNT13, ETS2, ANKH, PRKCA, SLC16A3, EYS, FMNL2, IGFBP6, RIMKLB, PRKG1, IQSEC1, RPL26, CACNB2, MAP4K4, MITF, CADPS2, HMGA2, PID1, PTMA, ARHGAP20, MAOA, PDGFRA, ITGA2, ITGB8, ABLIM1, EEF1A1, NXNL2, ABCC5, ARHGAP42, MACROD2, SLCO3A1, CRISP3, TNFAIP3, ARHGAP31, MYO1E, RGS6, GHR, ID4, RPL19, PROM1, GLYATL1, FOXP1, MALT1, AFF3, CTNNA2, MYOF, GAB2, RPL9, XAF1, IL6ST, PAQR3, VMP1, MTLN, SCGB1D2, ADAMTS6, COXFA4L3, TPM1, C3, SLC11A1, MYO9B, PDGFD, MGST1, MYO6, RNF180, SFRP4, NHSL2, RPLP2, CDH2, TGFBI, WWP1, NBL1, MS4A4A, RASGEF1B, SLC41A2, RTN4, SULF2, BNC2, PABIR3, RPS23, DGKH, HSPD1, ARHGAP19, THSD7A, ECE1, KYNU, ACVRL1, MMP11, TRPM2, PRKAG2, RPS3, PRDM1, TSC22D1, ARFGAP3, CEBPD, SDC2, DENND2B, LAMB3, PMEPA1, COL5A1, SLC8A1, PLEKHG1, COL4A5, KLF7, WDR4, IGFBP3, KIF15, MAP3K13, COL6A3, CLSTN2, OMD, PAEP, LDHB, LAMA2, ADGRE2, PXDN, NPAS3, LIPI, HIVEP1, GABRP, PAMR1, DOCK4, CADM1, PAPSS2, EEF1G, AP1S2, KIF11, RBBP8, HLA-B, MAP2, H4C3, POC5, FGD6, CD200, RANBP17, ARHGAP11B, CFAP96, FBXL7, RPL17, CLDN10, MACC1, SLC7A2, RPS8, SLC24A3, TMLHE, FKBP5, GRK5, SAMD3, GDA, PDZRN3, SRPX2, RCC2, RPL11, LAMA3, ANKLE2, SKAP1, COL1A1, SMOC2, ESR1, ATXN1, FMN1, SLC47A1, SNCAIP, PPFIBP1, MTUS2, UBE2D2, FLRT2, COL1A2, RAB2A, ZSWIM6, SNX9, BMPR1B, TNIP1, CREB5, NUMB, B4GALNT3, HRH1, ZFAND3, PALM2AKAP2, LSAMP, COL24A1, TWIST2, SMAD3, UGT2B7, ARHGAP26, C12orf75, GJA1, BMPR2, FGF14, LHFPL3, COL18A1, HIBCH, VAMP4, CP, GBE1, COL6A2, EFNA5, TRPC6, DEFB1, SYNE2, TWIST1, GMDS, RPS3A, GUCY1A2, ACSL5, ITGB6, SLC38A2, RPL34, ESR2, DPYD, EDA, ERBB4, PALLD, MAMDC2, DACH1, BCAR3, SPON1, NRIP1, RORA, IFI27, RPL7A, COL6A1, PIK3C2G, ANTXR1, RPL37A, BACH1, MICAL2, WNT5A, TGFBR1, CPED1, TPM4, AKT3, TENM4, TC2N, SUN1, LPAR6, IGFBP2, RPL30, SVEP1, SPARCL1, GK, TNC, HIVEP2, CEP70, CACNA2D3, SPTLC2, SLC34A2, HIP1, ASRGL1, ACTN4, ANXA4, RPS13, ATPAF2, MAP3K5, CFAP53, AKAP7, STARD13, PPP1CB, PLCB4, CIMIP6, TMEM101, HGD, GRAMD2B, WLS, PSD3, LOXL2, RPL37, VIM, PSAT1, PCBP3, MTR, SKIL, EBF1, RPS14, ZNF888, FHIT, TMEM65, BHLHE40, SLC1A2, IER3, SPTLC3, SAT1, MAP3K4, POLQ, CACNA1D, F13A1, GPRC5A, SGK1, RPS6, ELMO1, GCNT4, RTKN2, BMAL2, PGR
Column: 41591_2025_3592_MOESM3_ESM.xlsx-Table_2c_DE_PCOS-vs-Lifestyle-gene

Genes (157): NRG4, EDN1, PECAM1, JAM3, PTPRM, SEMA3C, MPZL1, COL4A1, NRG1, LAMC2, GDF7, DLL1, CD55, EFNB2, ICAM1, COL1A2, EFNA5, VEGFB, PTPRC, NRG2, IL16, VEGFC, HGF, ANGPT2, CD22, NRXN3, MIF, COL6A1, JAM2, LAIR1, THBS1, LAMB2, LAMA2, CDH12, MDK, WNT2B, GJA5, WNT5A, CD6, THBS3, HLA-DPB1, SEMA4G, CCL5, PTPRS, SEMA3E, TENM4, HLA-DMA, CCL21, JAG2, CD46, HLA-DRB1, WNT4, BMP6, SELL, PDGFB, LAMA1, LRFN5, LAMA3, IGF1, NECTIN2, SIRPG, GJC1, COL6A2, NECTIN3, CDH2, SEMA3D, LIF, LAMA5, CADM1, RARRES2, CD99, THY1, COL1A1, ANGPTL2, COL6A6, HLA-DQB1, UNC5A, CNTN1, CLEC2B, LAMC3, ADGRE5, NEGR1, CD86, CD80, PTN, JAG1, KITLG, SEMA6A, CD200, SEMA3A, CLDN3, HLA-DQA1, SEMA3F, APP, TNC, TGFB1, NCAM1, HSPG2, COL4A4, WNT5B, COL6A3, WNT9A, GJA1, NRXN2, LGALS9, GRN, FLRT2, SDC2, ANXA1, INHBA, SPP1, PDGFD, ALCAM, LAMC1, NTN4, SEMA3G, FGF9, GAS6, FGF7, F11R, TNFSF10, LRRC4C, TIGIT, LAMB1, ANGPTL1, CCL17, LPAR1, COL4A2, PDGFC, COL4A5, HLA-E, TENM3, ICAM2, DLL4, GZMA, HLA-DPA1, CCL14, CLEC2D, EFNA1, PPIA, CDH1, NTN1, NAMPT, PROS1, CDH5, LAMA4, SLIT2, HLA-DRA, HLA-DRB5, WNT7A, FN1, ESAM, SEMA4D, HLA-DMB, BTLA, RELN, COL4A3
Column: 41591_2025_3592_MOESM3_ESM.xlsx-Table_4a_Cellchat_Control-ligand

Genes (150): PLXNB2, ADGRL1, CD38, SV2B, UNC5B, NECTIN3, CADM1, FZD4, CD74, CMKLR1, LRP8, ROBO2, ADGRA2, CNR2, HRH2, EPHA4, F2R, RORA, FLRT2, MERTK, NCAM1, MPZL1, CLSTN3, GRIA4, PLXNA2, DAG1, GJC1, F11R, ADGRE5, HRH1, ERBB4, LILRB4, ADGRG6, GJA1, EPHB2, SORT1, ADGRE2, CD99, CLSTN1, CDH5, ACKR4, PTGDR, PARD3, NUCLEOLIN, ADGRL3, PTPRS, IGF1R, ESAM, ACKR1, HAVCR2, PDGFRB, TNFRSF21, CD274, CMKLR2, PTPRF, FPR1, CD22, PLXND1, ITGAL, CD44, JAM2, F2RL3, NOTCH4, CD28, P4HB, SORL1, VCAM1, PILRA, KLRC1, TNFRSF14, ALCAM, SDC2, FGFR1, ROBO1, GRM3, ADGRL2, KLRC2, MET, KLRK1, TLR4, FLT1, RORB, EPHA7, UNC5A, PTPRM, ACKR3, NECTIN2, LRP1, CD47, PECAM1, CLDN3, CTLA4, EPHB1, KLRG1, PDGFRA, FGFR2, PLXNB1, NOTCH2, CYSLTR1, GRIK2, GJA5, AXL, UNC5C, CD36, CLSTN2, EDNRA, DSCAM, PODXL, NRCAM, CDH2, NOTCH1, CD6, KDR, KLRB1, EPHB4, LRRTM4, BSG, NOTCH3, CD34, CD4, TEK, GRM5, ESR1, RORC, CD55, AR, GRIK1, JAM3, FZD3, NLGN1, NEGR1, PPARA, CDH1, TNFRSF10A, FPR3, KIT, MRC1, TIGIT, PLXNA4, CD226, GRM7, PTPRD, FLT4, PTPRC, MCAM, FZD6, CCR7, CD99L2, CD200R1, JAG1
Column: 41591_2025_3592_MOESM3_ESM.xlsx-Table_4a_Cellchat_Control-receptor

Genes (149): PDGFD, SEMA3D, PPIA, SEMA6B, WNT7A, NTN1, HLA-DRB1, HSPG2, PTN, CD46, HLA-DMB, GZMA, IL16, PECAM1, CCL21, CLEC2D, SDC2, GJA5, PROS1, SEMA3E, LAMB1, CDH1, LAMA2, LAMA4, HLA-DMA, HLA-DQA1, F11R, WNT2B, MDK, WNT5B, CDH5, JAM3, LAMB3, FLRT2, NECTIN2, CDH12, TENM3, LAMC3, COL6A2, C3, GJA1, TGFB1, LPAR1, SEMA3C, ADGRE5, JAM2, CLDN3, LAMA5, WNT5A, SEMA3B, ICAM1, SEMA3F, EDN1, PDGFC, FLRT1, APP, COL1A2, TGM2, FGF2, MPZL1, INHBA, CADM1, PTPRC, CLEC2B, ALCAM, EFNA5, ANXA1, RELN, SIRPG, PDGFB, GAS6, NAMPT, HLA-DRA, CSF1, LAMC2, LPAR3, SEMA6A, LAMA1, CD22, CD200, COL6A3, HLA-DPA1, JAG1, LAIR1, COL1A1, IGF1, SPP1, NTN4, GRN, FGF9, TNXB, BTLA, EFNB2, LRRC4C, NRXN3, COL4A1, MIF, COL6A1, OCLN, LAMC1, CD80, TIGIT, HLA-F, ESAM, COL4A5, VEGFC, THBS3, NRXN1, CD86, GDF7, CD99, NRG2, HLA-DQB1, THY1, SLIT2, ANGPTL1, NRG1, HLA-DPB1, FN1, NEGR1, COL4A2, CNTN1, KITLG, LGALS9, CD55, CDH2, JAG2, PTPRM, LRFN5, VEGFA, NCAM1, ANGPT2, SEMA3A, DLL1, COL3A1, SEMA4D, GJC1, NRG4, NECTIN3, CD6, VEGFB, TNC, SELL, DLL4, LAMA3, TENM4, HLA-E, ANGPTL2, EFNA1
Column: 41591_2025_3592_MOESM3_ESM.xlsx-Table_4b_Cellchat_PCOS-ligand

Genes (144): GRIK2, KLRC2, ADGRL2, NOTCH2, PLXNA4, JAM2, NOTCH1, NECTIN2, KLRG1, EPHA4, PTPRS, NCAM1, KLRB1, CD99, PDGFRB, KLRK1, CD74, F2R, EDNRA, NCAM2, PLXNB2, TLR4, EPHA7, ADGRL3, PTPRD, GRIK1, PTGER4, GRM7, MERTK, CD47, P4HB, FPR1, NOTCH4, PLXNA2, CD55, CDH1, NEGR1, FLT1, ITGAL, CD34, BSG, CCR7, CDH2, KIT, PECAM1, GJC1, LILRB1, PTPRM, SV2B, PILRA, TIGIT, CADM1, CD200R1, PTPRC, CNR2, PARD3, CD38, PPARA, CD274, FZD4, RORB, JAG1, SORL1, CD226, RORA, PDGFRA, UNC5C, AXL, NOTCH3, PTPRF, FGFR1, ADGRE5, ADGRA2, CD36, ROBO1, GJA5, EPHB2, CD6, PODXL, ESAM, NRCAM, F2RL3, JAM3, CD99L2, FZD3, NUCLEOLIN, SDC2, LRP1, ERBB4, LILRB4, IGF1R, KLRC1, PTGDR, CD22, CLSTN1, GRM5, CD28, ADGRG1, AR, CD4, MCAM, CD44, NECTIN3, ADGRG6, ALCAM, PLXND1, CLSTN3, HRH1, MPZL1, TEK, ESR1, ADGRE2, CDH5, TNFRSF14, LRP8, CLDN3, EPHB1, NLGN1, PLXNB1, CSF1R, FPR3, EPHB4, ACKR3, GJA1, HRH2, FGFR2, SORT1, TNFRSF21, MRC1, ROBO2, HAVCR2, FZD6, F11R, DAG1, FLRT1, KDR, FLRT2, FLT4, SV2C, ERBB3, CTLA4, CLSTN2, OCLN, UNC5B
Column: 41591_2025_3592_MOESM3_ESM.xlsx-Table_4b_Cellchat_PCOS-receptor

Genes (110): THY1, COL4A1, NAMPT, IGF1, GJA1, NRXN3, COL4A5, MPZL1, FGF10, COL6A3, HLA-DRB1, ANXA1, HLA-DPA1, CDH5, PTPRM, FN1, PECAM1, TNC, CDH1, SEMA6A, GJC1, LPAR1, NTN1, SEMA4A, PDGFC, SEMA4D, CDH2, JAM2, TNXB, TGFB1, HLA-DQB1, PDGFD, SEMA3D, CCL21, PDGFB, ADGRE5, LAMC1, GJA5, PPIA, HLA-F, ANGPT2, SELL, ANGPTL1, COL1A1, TENM3, HLA-DRA, LRFN5, LAMB1, EFNB2, WNT5B, CDH12, DLL4, SDC2, HLA-DPB1, ICAM1, LAMC3, HLA-DMA, SLIT2, TENM4, HLA-E, NTN4, CD46, NECTIN3, WNT2B, LAMB2, FLRT2, COL1A2, SEMA3C, CD86, SELPLG, FLRT1, COL6A1, APP, CD99, NECTIN2, NEGR1, THBS3, COL4A2, F11R, VEGFA, CD55, SEMA3E, LAMC2, LAMA3, GZMA, PTPRC, HLA-DMB, LAMA2, JAM3, CD200, MDK, ESAM, CADM1, COL6A2, HLA-DQA1, KITLG, CD22, JAG1, COL6A6, SEMA3A, PTN, WNT5A, FGF9, CD80, NCAM1, VEGFC, NRG4, IL16, LAMA4, WNT7A
Column: 41591_2025_3592_MOESM3_ESM.xlsx-Table_4c_Cellchat_Metformin-ligand

Genes (107): CD4, JAM2, CD55, FLT4, ADGRL2, PTPRD, NOTCH1, FLRT1, PARD3, NECTIN2, CD36, ITGAL, BSG, NOTCH3, CD99, CD22, PECAM1, FPR1, PTPRS, CNR2, LILRB1, KLRC1, CD47, PLXNB2, EPHB4, GRIK2, ESR1, FGFR1, FPR3, CD34, PODXL, UNC5C, NLGN1, EPHB1, MRC1, LRP1, CD226, ESAM, GRM7, FZD6, HRH2, TNFRSF21, SDC2, CLSTN2, PTGER4, ERBB4, CDH2, PTPRM, NUCLEOLIN, CLSTN1, ADGRE5, TEK, CADM1, CD274, PLXNA2, CCR7, PDGFRA, PILRA, KIT, ROBO2, UNC5B, ADGRA2, PTPRC, PTPRF, GRIA1, JAM3, NECTIN3, CDH5, PLXNB1, NCAM1, SELL, NEGR1, GJC1, SORL1, IGF1R, NOTCH4, JAG1, SDC4, PDGFRB, KLRC2, PLXND1, MCAM, F11R, ADGRE2, GRM5, PLXNA4, CTLA4, CDH1, PPARA, GJA1, CD200R1, CD44, RORB, CD74, FLRT2, HRH1, GRIK1, GJA5, ADGRL3, FLT1, MPZL1, KLRK1, NOTCH2, CD38, KDR, ROBO1, FGFR2
Column: 41591_2025_3592_MOESM3_ESM.xlsx-Table_4c_Cellchat_Metformin-receptor

Genes (129): SEMA3C, WNT5A, PPIA, CD22, WNT7A, VEGFA, SEMA3D, SEMA6A, CDH2, WNT2B, SPP1, JAG1, LGALS9, HSPG2, THBS3, APP, TNC, COL4A2, GRN, HLA-DRB5, CCL21, COL6A3, ESAM, CDH5, DLL4, HLA-DMB, NRG4, NRXN3, ICAM2, GDF7, NEGR1, LAIR1, CD80, GAS6, HLA-DPA1, VEGFB, CD46, KITLG, THY1, GDF15, PDGFC, CD6, LAMA2, ANXA1, MPZL1, C5, CD55, TENM3, CLEC2B, CD200, SEMA3E, NECTIN3, HLA-DRB1, HLA-DQB1, CLDN3, IL16, COL3A1, PTPRM, LAMB1, HLA-E, IGF1, WNT5B, F11R, CDH12, PDGFD, GJA1, PTPRC, LAMA3, LAMC3, PECAM1, CLEC2D, TENM4, FGF9, PDGFB, SLIT2, CD86, NTN4, NECTIN2, COL1A1, C3, CNTN1, GZMA, ANGPTL1, FLRT2, CD99, BTLA, PTN, ADGRE5, MDK, LPAR1, NRG2, SEMA3A, COL1A2, FN1, NTN1, SDC2, CADM1, LAMA4, COL4A5, HLA-DPB1, SEMA4D, CSF1, COL4A1, HLA-DMA, TIGIT, TGFB1, HLA-DRA, NCAM1, ICAM1, ANGPT2, GJC1, LAMC2, VSIR, LRFN5, OCLN, COL6A1, LAMC1, MIF, COL6A2, ALCAM, UNC5A, JAM3, CDH1, PROS1, LPAR3, HLA-DQA1, DLL1, EFNA5, RELN
Column: 41591_2025_3592_MOESM3_ESM.xlsx-Table_4d_Cellchat_Lifestyle-ligand

Genes (128): NOTCH2, F11R, CD38, EPHB2, SORT1, ITGAL, CLSTN3, CD28, SDC2, C5AR1, HAVCR2, RORB, NOTCH4, CDH2, AXL, ESR1, PTPRC, PECAM1, KLRG1, ESAM, MERTK, CD47, PLXNA2, ROBO1, CD6, FPR1, ADGRL3, CD200R1, EPHA7, F2RL3, FPR3, KLRC1, PTPRF, GRM7, KLRB1, FLRT2, EPHA2, OCLN, CSF1R, CD99L2, TGFBR2, NOTCH1, ADGRE2, IGF1R, ROBO2, P4HB, FGFR2, CLSTN1, KLRK1, CD99, NRCAM, LRP1, CD36, GRIK2, FZD6, FLT1, GRM5, PTPRS, CD226, HRH1, FZD4, ACKR4, PDGFRA, SORL1, NUCLEOLIN, NLGN1, GJC1, CD22, ERBB3, NOTCH3, PLXNB1, ADGRG6, ERBB4, BSG, AR, MCAM, PLXNB2, KDR, NCAM1, FGFR1, LILRB4, CDH5, CD55, PPARA, JAG1, MRC1, GRIK1, CLDN3, PTGDR, TEK, ADGRG1, UNC5B, VCAM1, TIGIT, ADGRA2, CYSLTR1, RORA, MPZL1, CDH1, NECTIN2, ADGRE5, KIT, KLRC2, NEGR1, PILRA, NECTIN3, CADM1, JAM3, ADGRL2, IGSF11, PTPRD, UNC5A, CD44, CD4, PDGFRB, UNC5C, GRIA1, FZD3, PARD3, TNFRSF21, DAG1, TNFRSF14, PLXND1, GJA1, GRM3, CD74, PTPRM, ALCAM
Column: 41591_2025_3592_MOESM3_ESM.xlsx-Table_4d_Cellchat_Lifestyle-receptor

Genes (7): C3, RARRES2, CSF1, LIF, TNFSF10, OCLN, HGF
Column: 41591_2025_3592_MOESM3_ESM.xlsx-Table_4e_Cellchat_Not_Shared-ligand

Genes (9): CMKLR2, AR, OCLN, TNFRSF10A, CYSLTR1, MET, CSF1R, VCAM1, CMKLR1
Column: 41591_2025_3592_MOESM3_ESM.xlsx-Table_4e_Cellchat_Not_Shared-receptor

Genes (444): ZNF83, TOGARAM2, LIMS1, PTPRJ, TTC21B, COL23A1, KCNMA1, RARRES2, RBPJ, DOCK5, CYBA, DCN, CCNL1, LDLRAD1, FILIP1L, PHYHIPL, CFAP43, SIPA1L1, HMCN1, ARL15, DLG2, WDR41, DEFB1, ITGA6, XRCC4, GRAMD1C, SLC22A23, HEXA, CMTM7, UBE3D, SOD2, ICA1L, FCHO2, CD44, PRKG1, AKAP6, TYR, TRPC4, NR2F2, PRSS12, GRIK1, LRPAP1, ATAD2, MAGI2, PIK3R1, COL14A1, ITM2B, PZP, SNTN, C3, LEKR1, CREB5, SCFD2, SGIP1, HDAC9, TMPO, HPSE2, ANPEP, MS4A5, KIF21A, FRY, SPON1, TMSB4X, CDH11, EPS8, KANK1, CA8, CNTN4, HNRNPU, SLC7A6OS, CCDC6, CD63, SIGLEC1, RAPGEF4, CFAP96, VPS13D, ASPN, FTL, APBB2, LMNTD1, CATSPERD, EPB41L2, CENPP, MYO3A, EZR, PITPNC1, NEK5, FAM227B, ZBBX, STOX1, PLD1, SLC41A2, GRB10, LIPA, RPL6, FAM13A, APOE, MTCL1, CD55, RAPGEF2, PRIM2, SECISBP2L, ANAPC4, FHOD3, SFRP1, SERPINB9, CCND2, SLC38A6, NR6A1, HOXA10, ATP11A, VASH1, STIL, CDHR3, SUSD6, CD163, RPL17, PRICKLE1, PLAUR, ITGA9, KCNC3, CCDC60, ASAP2, C6, RIIAD1, UNC79, MDK, CCDC13, ADH1A, AUTS2, MYO1D, FAM177A1, PFKFB3, ADGRE5, RUNX2, FANCA, RALGPS2, DZIP3, NUMB, VIPR2, SYNE1, TAOK3, TEKT3, SHROOM3, PDGFC, FLRT2, TSPAN8, CCDC171, HCK, MS4A8, SLC25A37, SVIL, ARHGAP24, ADH6, ZFP36L2, AGR2, C10orf67, SMOC1, SSBP4, ALCAM, MGLL, MYOCOS, CD81, RIPOR2, EPCAM, COL21A1, SULF1, LCN2, LRMDA, KIF26B, GPNMB, GRK5, APBA2, LMBR1, ARHGEF3, IGF1R, LUM, LAMA2, COL10A1, CFAP157, EMC3, CIBAR2, KANSL1L, DIAPH3, RAB37, SLC16A10, PDE4D, SYT1, FHL2, SVEP1, ARHGAP42, RNF149, DCBLD2, RDX, MARK1, THUMPD1, ITGAX, XKR4, IGF2BP2, SESTD1, CAV3, CIMIP2B, RP1, FRAS1, MAP3K5, TTN, NFIA, TTLL10, ITGB1, FGFR2, SLC8A1, FNDC1, PTEN, B2M, ADGRE2, SLC44A1, MFSD2A, LDAH, LTA4H, HIF1A, LGALS1, PCBP3, KCND2, GLIPR1L1, SH3RF3, SNTB1, MYO6, NAMPT, SNX29, SHOC1, SLPI, TLN2, MS4A6E, DTNA, SPARC, ERGIC1, TFEC, C6orf141, DIO2, MGAT5, CLSPN, TXN, CALN1, FAM216B, RAB1A, TSPAN5, C8orf34, SAT1, MB21D2, NAV2, COL4A2, HMOX1, STX7, ST6GALNAC3, ME1, SYNE2, REDIC1, RGS6, EDIL3, ESR1, HEATR5A, HRH1, SEMA3E, ADGRL2, ASAP1, THRB, KIAA1217, MYH9, COL1A2, SNCAIP, CBLB, IGFBP5, COL3A1, EXT1, MYOF, MS4A4E, RORB, RPL7A, MS4A4A, ZRANB3, SMOC2, NRCAM, IL7, JAK1, SLC7A2, NRXN3, ACOXL, LAMC1, NAIP, CLDN10, TNC, ACADVL, PALM2AKAP2, EYS, CFI, PAG1, SLC4A7, BTG3, CLDN18, RPS3A, COLEC12, IGFBP2, GHITM, EGFLAM, TESK2, GSTA3, ABTB2, GDF7, OMD, ESRRG, TTC7A, CADM1, CCDC187, ATXN1, MAML2, ACSL4, RBMS3, DMD, TSHZ2, ZSWIM6, FSIP2, RPL10, ERG, DENND4A, RGS7, PIK3C2G, MYOC, ENPP2, DENND4C, BTBD3, COL7A1, SAMD4A, ARID1B, ANKDD1B, CROCC, DEPTOR, DZIP1L, DACH1, FMNL2, TJP1, INTS12, ABCG1, AIMP1, APOBEC4, CACNA1D, MTMR8, MCC, PDZD2, GJA1, MS4A13, BRIP1, BCL2L14, UGCG, NAV3, PIK3R3, PCLAF, ERN1, ARHGAP26, MS4A12, COL28A1, SKIL, ARHGAP31, CNTN3, CPM, PLPP1, NR1H2, POLQ, PRR16, CYP27A1, FNDC3B, PRLR, LRRC36, PTPRE, ADGRB3, FRMPD2, CNNM2, DAPK2, EHF, CEP70, TXNIP, LRRFIP1, IL1R1, PER3, ITGB3BP, ECM2, SLCO3A1, PERP, RHEX, COL4A1, NALF1, SHISA6, CERT1, MAML3, RIMKLB, XRCC2, CCSER1, MYL9, AGAP1, POLE2, PLCB1, MGP, ANKUB1, DGKH, GSE1, LRRC63, LRRTM4, RPL32, RUNX3, NPL, PLXNC1, F3, HELLS, GPC6, SIRAL2, UBE2D2, SLC39A8, ROBO2, MITF, CLDN4, KIAA2012, IL6ST, SYT17, NPC1, OSR2, RAB20, PDE5A, PLCL1, OGN, CNTN1, GUCY1A2, CCDC17, STK17B, NEDD9, ASB3, OPRM1, SLC43A2, MYLK, MFAP4, SQSTM1, FREM1, RAB11A, SLC35G1, MAP2K6, SOX5
Column: 41591_2025_3592_MOESM3_ESM.xlsx-Table_6_Spearman_Correlations-Gene

Paper: PMC12176659
